Paper: PMC7028230
Source: Rummagene, which extracts columns of genes from supplementary tables. Genes are given as human symbols even where the study used another organism, and not in the table's order.

Column: IJPA-14-614.nxml--no
Caption: AII at gdh locus, and one sample was subtyped as assemblage AI (Fig. 2, **Table 2**)  Assemblages and subassemblages of Giardia by gdh and bg genesG1G2*G3G4G5G6G7G8G9*G10G11G12**
Genes (7): GPANK1, MSH5, BAG6, PRB3, CLIC1, WHR1, C6orf47
